Paper: PMC12765292
Source: Rummagene, which extracts columns of genes from supplementary tables. Genes are given as human symbols even where the study used another organism, and not in the table's order.

Column: 13062_2025_Article_707.nxml-Table_1-Protein; 13062_2025_Article_707.nxml-Table_2-Protein
Genes (6): TRIM14, TRIM16, TRIM22, TRIM25, TRIM27, TRIM32
